Paper: PMC11889310
Gene lists read by software from the paper's tables and supplementary files (Rummagene). Names were converted to human gene symbols, whatever the organism studied; row order is not kept.

Column: 12672_2025_2008_MOESM1_ESM.xlsx-Table_S2-Unnamed_6; 12672_2025_2008_MOESM1_ESM.xlsx-Table_S2-Unnamed_14
Genes (30): ALK, BCL2L11, BRAF, EGFR, ERBB2, ESR1, FGFR2, FGFR3, IDH1, KIT, KRAS, MAP2K1, MET, NCOA4, NF1, NRAS, NTRK1, NTRK2, NTRK3, PALB2, PDGFRA, PIK3CA, PPP2R2A, RET, ROS1, SDHA, SDHB, SDHC, SDHD, TP53

Column: 12672_2025_2008_MOESM1_ESM.xlsx-Table_S3-Unnamed_1
Genes (9): ALK, ARMC2, ATL2, CD74, FAM228A, GSTP1, KIT, RET, ROS1

Column: 12672_2025_2008_MOESM1_ESM.xlsx-Table_S3-Unnamed_2
Genes (10): AKAP13, ALK, CCDC6, EML4, EZR, MYO5C, NARS2, NTRK3, ROS1, TBX10
